Gene lists read by software from the paper's tables and supplementary files (Rummagene). Names were converted to human gene symbols, whatever the organism studied; row order is not kept.

Genes (5): HK2, LDHA, PFKFB3, PKM, SLC2A1
Column: fphar-13-1057229.nxml--Key_target
Caption: enzymes involved in regulating OA metabolism, might lead to significant breakthroughs in OA therapy. **Table 1**  The key targets in the pathogenesis of OA in glycolysisGLUT1HK2PKM2PFKFB3LDHA

Paper: PMC9685317
